Paper: PMC12905335
Gene lists read by software from the paper's tables and supplementary files (Rummagene). Names were converted to human gene symbols, whatever the organism studied; row order is not kept.

Column: 44321_2025_Article_343.nxml-Table_1-Gene
Genes (17): AARS2, ABHD5, ACAD9, ACADVL, AGK, COX15, CPT2, DPM3, ELAC2, FKRP, GAA, GLA, HADHA, LAMP2, PNPLA2, POLG, PRKAG2
